Source: Rummagene, which extracts columns of genes from supplementary tables. Genes are given as human symbols even where the study used another organism, and not in the table's order.

Genes (6): OSR1, APP, PXDN, SOD3, SYK, GPX3
Column: mmc1.docx-0-Gene_name

Paper: PMC11908556
